Paper: PMC10277746
Gene lists read by software from the paper's tables and supplementary files (Rummagene). Names were converted to human gene symbols, whatever the organism studied; row order is not kept.

Column: Table_2.xlsx-Sheet1-Unnamed_5
Caption: annotating variants, excluding potential deamination-related artifacts, and selecting the best biomarkers per patient ( **Supplementary Table S2**)  Click here for additional data file
Genes (30): IKZF3, MYD88, ID3, CREBBP, CTSS, CXCR4, BRAF, ITPKB, RRAGC, CIITA, KMT2D, EZH2, MEF2B, TNFRSF14, H1-4, TCF3, ARID1A, CARD11, EP300, PIM1, BCL2, CCND3, CD79B, TP53, IRF8, BCL10, FOXO1, SMARCA4, STAT6, CDKN2A
